Paper: PMC8699145
Source: Rummagene, which extracts columns of genes from supplementary tables. Genes are given as human symbols even where the study used another organism, and not in the table's order.

Column: main.nxml--Nearest_gene
Caption: 10−8, including five not identified previously at genome-wide levels of statistical significance (Figure 3; **Table 2**)  Eight common genetic variants associated with increased liver fat indicesMTARC1ADH1BTRIB1GPAMMAST3TM6SF2APOEPNPLA3
Genes (8): ADH1B, APOE, GPAM, MAST3, MTARC1, PNPLA3, TM6SF2, TRIB1
